Paper: PMC5564761
Gene lists read by software from the paper's tables and supplementary files (Rummagene). Names were converted to human gene symbols, whatever the organism studied; row order is not kept.

Column: oncotarget-08-49201-s003.docx-0-Ensembl_Gene_ID
Caption: shown, 449 DEmRNAs including 238 up- and 211 down-regulated DEmRNAs were screened in STAD (**Supplementary Table 5**)
Genes (436): ABCA2, ABCA8, ABI3BP, ACADSB, ACAT1, ADAM33, ADAMTS18, ADAMTS5, ADAMTSL3, ADAMTSL4, ADCY2, ADGRD1, ADH1B, AGT, AKR1C4, AKR7A3, ALAD, ALDOB, ALOX12B, ANKRD33B, ANXA13, AOC1, APOD, AQP5, ARHGEF28, ARRDC4, ASAP3, ASPM, ASXL3, ATP10B, ATP2C2, ATP8A1, AZGP1, B3GAT1, B4GALNT3, BRCA2, BUB1, C5, C7, C8A, CAB39L, CACHD1, CACNA2D3, CALML3, CASP5, CAVIN2, CBS, CBX7, CCDC190, CCDC198, CCKAR, CCNB1, CCNJL, CCR8, CD177, CD209, CDA, CDC25B, CDH11, CDH17, CDH2, CDHR1, CDK18, CDON, CDX1, CDX2, CENPE, CENPF, CFTR, CGNL1, CHGA, CHI3L1, CHP2, CHRDL1, CHST3, CILP, CIP2A, CKB, CKS2, CLCA2, CLCA4, CLCN4, CLDN1, CLDN4, CLEC3B, CLIC6, COBLL1, COL4A3, COL7A1, COL8A1, COQ8A, CPE, CPS1, CR2, CRISP3, CRNN, CSF3, CSF3R, CST1, CSTA, CSTB, CT83, CXCL1, CXCL5, CXCL8, CXCL9, CYP2B6, DCAF12L1, DCHS2, DEFB4A, DGKD, DGKH, DHDH, DMBT1, DPT, EBI3, ECHDC3, ECI2, ECT2, EDA, EDARADD, EFNB1, EHF, ENPP4, EPCAM, EPHX3, EPPK1, EREG, ERFE, ERO1B, ESRRG, F10, F2R, F5, FABP5, FADS6, FAM107A, FAM149A, FAM25A, FAM3D, FBLN2, FBLN5, FBP2, FCAR, FCGR3A, FERMT1, FGF13, FHL1, FNDC1, FOLR1, FOXM1, FOXP2, FREM2, FUT3, FXYD1, GABARAPL1, GABRP, GALM, GALNT15, GALNT16, GALNT4, GAS6, GBGT1, GBP1, GBP5, GBP6, GCNT2, GCNT3, GFRA1, GHRL, GIP, GJB2, GOT1, GP2, GPR155, GPR15LG, GPRC5A, GPRC5C, GPT2, GPX3, GSTA4, GSTP1, H1-5, H2AC11, H2AC8, H2BC14, H2BC6, H2BC8, HBB, HDC, HEPH, HEPHL1, HES2, HIF1A, HKDC1, HMCN2, HMGA1, HOMER2, HOXA13, HOXB13, HOXC11, HSPA1A, IBSP, IDH2, IGFBP2, IGFBP6, IGFL1, IL11RA, IL17RD, IL1RN, IL33, IL36A, INSIG1, IQGAP3, IRX2, ITGA2, ITGAX, ITIH5, IVL, KCNE2, KCNE3, KCNJ15, KCNQ1, KIAA1958, KIF4A, KIFC1, KIT, KL, KLF5, KLK11, KLK6, KLK7, KLK8, KNL1, KREMEN1, KRT1, KRT16, KRT17, KRT4, KRT7, KRT75, LAMA2, LAMC2, LAMP5, LCN10, LCN2, LGALS4, LIFR, LIPF, LMNB1, LRP1B, LST1, LY6D, LY6E, LYRM7, LYVE1, MAMDC2, MDK, ME3, MFAP5, MGAM2, MICALL1, MINDY1, MISP, MKI67, MME, MMP1, MMP11, MMP27, MMP3, MMP7, MSMB, MT1E, MT2A, MTURN, MUC13, MUC17, MUC3A, MUC5B, MYBL2, MYRIP, NANOS3, NBPF12, NCAM1, NCMAP, NDC80, NECTIN1, NLRP7, NMUR2, NOP56, NOX4, NPR1, NPY1R, NR2F2, NR5A2, NRXN1, NTN4, NTRK3, OIT3, OLFM4, OLR1, ONECUT2, OXCT1, PAIP2B, PAK3, PALM3, PAQR5, PCDH9, PDE4C, PDGFD, PDIA2, PDK4, PDZK1IP1, PERP, PGA5, PGD, PHF21B, PHYH, PI3, PID1, PIK3C2G, PINK1, PIWIL1, PLA2G4E, PLBD1, PLP2, PLPP3, PLSCR1, PMEPA1, PNCK, POF1B, POLQ, PPARGC1A, PPP1R1B, PPP1R3C, PPP2R3A, PRDM16, PRELP, PSCA, PTGIS, PTGS2, PTPRS, PTTG1, RAB11FIP2, RAP1GAP, RAP1GAP2, REG4, RGL3, RGMB, RGS1, RHOBTB1, RIMS3, RORC, RP1, RRM2, RYR2, S100A11, S100A12, S100A14, S100A16, S100A2, S100A8, S100A9, SACK1A, SACK1D, SBSPON, SCARA5, SCD5, SCEL, SCUBE2, SELENOP, SEMG1, SERPINA1, SERPINB2, SFN, SIK2, SLC17A4, SLC1A2, SLC25A4, SLC26A7, SLC26A9, SLC41A1, SLC5A5, SLC6A14, SLC7A2, SLC9A3, SLC9A4, SLIT3, SLPI, SMKR1, SNTB1, SORBS2, SPRR2A, SPRR2B, SPRR2F, SPRR2G, SSTR2, STUM, SULF2, SVEP1, SYP, TBC1D14, TGFBR3, TGM3, TMC5, TMEM161B, TMEM171, TMEM45B, TMPRSS11F, TMPRSS2, TMPRSS6, TMSB4Y, TMT1A, TNFSF15, TOX, TP53I11, TPH1, TPX2, TRPC1, TSPAN8, TTC7B, TUBA1C, TUBB4B, UBL3, UCN2, ULBP2, UNC93A, VSIG2, VSTM1, WDR91, WFDC12, WNT5A, XYLT2, ZNF385B, ZNF892, ZNRF3

Column: oncotarget-08-49201-s003.docx-0-Gene_Symbol
Caption: shown, 449 DEmRNAs including 238 up- and 211 down-regulated DEmRNAs were screened in STAD (**Supplementary Table 5**)
Genes (433): ABCA2, ABCA8, ABI3BP, ACADSB, ACAT1, ADAM33, ADAMTS18, ADAMTS5, ADAMTSL3, ADAMTSL4, ADCY2, ADGRD1, ADH1B, AGT, AKR1C4, AKR7A3, ALAD, ALDOB, ALOX12B, ANKRD33B, ANXA13, AOC1, APOD, AQP5, ARHGEF28, ARRDC4, ASAP3, ASPM, ASXL3, ATP10B, ATP2C2, ATP8A1, AZGP1, B3GAT1, B4GALNT3, BRCA2, BUB1, C5, C7, C8A, CAB39L, CACHD1, CACNA2D3, CALML3, CASP5, CAVIN2, CBS, CBX7, CCDC190, CCDC198, CCKAR, CCNB1, CCNJL, CCR8, CD177, CD209, CDA, CDC25B, CDH11, CDH17, CDH2, CDHR1, CDK18, CDON, CDX1, CDX2, CENPE, CENPF, CFTR, CGNL1, CHGA, CHI3L1, CHP2, CHRDL1, CHST3, CILP, CIP2A, CKB, CKS2, CLCA2, CLCA4, CLCN4, CLDN1, CLDN4, CLEC3B, CLIC6, COBLL1, COL4A3, COL7A1, COL8A1, COQ8A, CPE, CPS1, CR2, CRISP3, CRNN, CSF3, CSF3R, CST1, CSTA, CSTB, CT83, CXCL1, CXCL5, CXCL8, CXCL9, CYP2B6, DCAF12L1, DCHS2, DEFB4A, DGKD, DGKH, DHDH, DMBT1, DPT, EBI3, ECHDC3, ECI2, ECT2, EDA, EDARADD, EFNB1, EHF, ENPP4, EPCAM, EPHX3, EPPK1, EREG, ERFE, ERO1B, ESRRG, F10, F2R, F5, FABP5, FADS6, FAM107A, FAM149A, FAM25A, FAM3D, FBLN2, FBLN5, FBP2, FCAR, FCGR3A, FERMT1, FGF13, FHL1, FNDC1, FOLR1, FOXM1, FOXP2, FREM2, FUT3, FXYD1, GABARAPL1, GABRP, GALM, GALNT15, GALNT16, GALNT4, GAS6, GBGT1, GBP1, GBP5, GBP6, GCNT2, GCNT3, GFRA1, GHRL, GIP, GJB2, GOT1, GP2, GPR155, GPR15LG, GPRC5A, GPRC5C, GPT2, GPX3, GSTA4, GSTP1, H1-5, H2AC11, H2AC8, H2BC14, HBB, HDC, HEPH, HEPHL1, HES2, HIF1A, HKDC1, HMCN2, HMGA1, HOMER2, HOXA13, HOXB13, HOXC11, HSPA1A, IBSP, IDH2, IGFBP2, IGFBP6, IGFL1, IL11RA, IL17RD, IL1RN, IL33, IL36A, INSIG1, IQGAP3, IRX2, ITGA2, ITGAX, ITIH5, IVL, KCNE2, KCNE3, KCNJ15, KCNQ1, KIAA1958, KIF4A, KIFC1, KIT, KL, KLF5, KLK11, KLK6, KLK7, KLK8, KNL1, KREMEN1, KRT1, KRT16, KRT17, KRT4, KRT7, KRT75, LAMA2, LAMC2, LAMP5, LCN10, LCN2, LGALS4, LIFR, LIPF, LMNB1, LRP1B, LST1, LY6D, LY6E, LYRM7, LYVE1, MAMDC2, MDK, ME3, MFAP5, MGAM2, MICALL1, MINDY1, MISP, MKI67, MME, MMP1, MMP11, MMP27, MMP3, MMP7, MSMB, MT1E, MT2A, MTURN, MUC13, MUC17, MUC3A, MUC5B, MYBL2, MYRIP, NANOS3, NBPF12, NCAM1, NCMAP, NDC80, NECTIN1, NLRP7, NMUR2, NOP56, NOX4, NPR1, NPY1R, NR2F2, NR5A2, NRXN1, NTN4, NTRK3, OIT3, OLFM4, OLR1, ONECUT2, OXCT1, PAIP2B, PAK3, PALM3, PAQR5, PCDH9, PDE4C, PDGFD, PDIA2, PDK4, PDZK1IP1, PERP, PGA5, PGD, PHF21B, PHYH, PI3, PID1, PIK3C2G, PINK1, PIWIL1, PLA2G4E, PLBD1, PLP2, PLPP3, PLSCR1, PMEPA1, PNCK, POF1B, POLQ, PPARGC1A, PPP1R1B, PPP1R3C, PPP2R3A, PRDM16, PRELP, PSCA, PTGIS, PTGS2, PTPRS, PTTG1, RAB11FIP2, RAP1GAP, RAP1GAP2, REG4, RGL3, RGMB, RGS1, RHOBTB1, RIMS3, RORC, RP1, RRM2, RYR2, S100A11, S100A12, S100A14, S100A16, S100A2, S100A8, S100A9, SACK1A, SACK1D, SBSPON, SCARA5, SCD5, SCEL, SCUBE2, SELENOP, SEMG1, SERPINA1, SERPINB2, SFN, SIK2, SLC17A4, SLC1A2, SLC25A4, SLC26A7, SLC26A9, SLC41A1, SLC5A5, SLC6A14, SLC7A2, SLC9A3, SLC9A4, SLIT3, SLPI, SMKR1, SNTB1, SORBS2, SPRR2A, SPRR2B, SPRR2F, SPRR2G, SSTR2, STUM, SULF2, SVEP1, SYP, TBC1D14, TGFBR3, TGM3, TMC5, TMEM161B, TMEM171, TMEM45B, TMPRSS11F, TMPRSS2, TMPRSS6, TMSB4Y, TMT1A, TNFSF15, TOX, TP53I11, TPH1, TPX2, TRPC1, TSPAN8, TTC7B, TUBA1C, TUBB4B, UBL3, UCN2, ULBP2, UNC93A, VSIG2, VSTM1, WDR91, WFDC12, WNT5A, XYLT2, ZNF385B, ZNRF3

Column: oncotarget-08-49201.nxml--Ensembl_Gene_ID; oncotarget-08-49201.nxml--Gene_Symbol
Caption: mRNAs displayed that there were obvious discrimination between STAD and adjacent non-tumor tissues (Figure **2**)  The top 15 up- and down-regulated DEmRNAs in STADS100A2KRT16KRT17SPRR2ACST1S100A8ONECUT2FAM25ASPRR2GDEFB4ACRNNTGM3MMP3CLDN1GJB2NTRK3LIPFGHRLESRRGNPY1RSCARA5PDIA2CACNA2D3TMPRSS6IGFBP6CKBADH1BKCNE2CLIC6CHGA
Genes (30): ADH1B, CACNA2D3, CHGA, CKB, CLDN1, CLIC6, CRNN, CST1, DEFB4A, ESRRG, FAM25A, GHRL, GJB2, IGFBP6, KCNE2, KRT16, KRT17, LIPF, MMP3, NPY1R, NTRK3, ONECUT2, PDIA2, S100A2, S100A8, SCARA5, SPRR2A, SPRR2G, TGM3, TMPRSS6
